Gene lists read by software from the paper's tables and supplementary files (Rummagene). Names were converted to human gene symbols, whatever the organism studied; row order is not kept.

Genes (11): SHH PTCH2 GLI2 SMO GLI1 CCND1 CCND2 IHH PTCH1 HHIP DHH
Column: v1.xml-Table_1-Genes

Paper: PMC2771222
